Paper: PMC12041266 (part 2 of 14)
Source: Rummagene, which extracts columns of genes from supplementary tables. Genes are given as human symbols even where the study used another organism, and not in the table's order.

Column: 41467_2025_59427_MOESM4_ESM.xlsx-GOBP_KOvWT-Unnamed_15
Genes (523): MAP1LC3B, BAIAP2, SULF2, GLIS2, NUB1, MAP6, SCFD1, FOXO1, AP4M1, OPHN1, SETD7, KIF22, LRP2, HPRT1, DOCK7, STAT3, PTPRH, PLCG1, BBC3, HERC2, PTPRJ, PDK3, SNX33, SEMA3F, EP300, CBX3, SRP9, SOD1, BACH1, SRI, SYDE1, SMPD1, LAMB1, NDUFB3, CGNL1, KIF2C, LDLRAD4, PRKCZ, PCLAF, ZMIZ1, TBX20, SIX2, RECQL, ZFYVE27, DOCK11, SLC9A1, DTX2, AKT2, WDR76, RIOK2, FOXF2, SPTBN1, ACACB, PML, SYNCRIP, UNG, E2F7, COL3A1, BABAM1, PKMYT1, FGF5, TFAM, PELO, SEMA3A, PARK7, RIMS2, MED18, TOMM22, RPS6KA2, TOR1AIP2, SLC25A4, MKI67, PRDM2, PIDD1, CAMSAP3, CLN5, MYO18A, HEY1, SEMA4D, CAPZA2, CAMK1, TEFM, FPGS, HTT, LIMA1, RNF5, GSPT1, SRGAP2C, BAIAP3, FOXN4, ENO1, SOX6, RPP38, FASTKD3, PHF8, NDUFA5, HUWE1, AP3M1, ZNF207, NBN, PIK3CD, AP3B2, UBE2L3, LETM1, KIF1C, EFNA4, TERF1, SH3BP1, CHD4, SULF1, C1QTNF3, SCAMP5, SLC30A9, SYT7, SNX10, IFIT1, NR1H3, BMI1, UPF3A, RASSF2, RPL9, MSN, GGA2, SHH, HMGB2, COA5, SMURF1, RGS2, RIMS3, RPF2, MRPS31, ATG12, STK10, MAP2, RAB18, HECTD1, CISD2, GRHL3, SLIT1, RINT1, RPS19, TWIST1, TNC, TANK, CDC16, GMNN, KIF5C, PTGS2, CORO1A, RAB43, HNRNPLL, FOXM1, POLG, APOE, HDAC8, ATP8A2, FLOT1, PRKAG2, FAM110A, MAPK1, CERS4, HIPK2, LRP8, KCNIP4, ENPP2, LRP4, WAS, CPLX1, POLA2, MRNIP, ISL1, THBS1, MDM4, ADAR, PKD2, GAPVD1, TINF2, TCHP, UBB, HIF1A, OTUD7A, RAB38, PSEN1, ZDHHC1, ABCD1, AK7, RELB, DAXX, NDUFA12, CPLX2, ERN1, RPP14, ALKBH1, HTRA2, SUMO1, RSPO3, MIS12, ZDHHC11, SKA1, SLX4, SRCIN1, NRAS, ATG9A, URB1, ZC3H12A, CSPG5, HOXB3, TRIP12, GPBP1, TAF11, COX4I1, SCRN1, PRPSAP2, SALL1, RUNX3, CHD3, FUT1, POP4, PARD3B, RPS20, CACNA2D1, EFNB1, IGF2, MAST4, PPM1E, TUBG2, TSSK6, RBSN, TRAPPC12, RPL10A, MFF, DUSP16, GOLGA2, TICRR, BLOC1S4, DPYSL3, TIMM21, PINK1, HMGN2, PTPA, ZC3H7A, ZDHHC7, SEMA3D, RPL7, RPS6KA4, PPARA, MAGI1, SMAD7, L1CAM, FGF8, MAGOH, NPTXR, GLI2, PCSK4, OBSL1, CACNG7, SUPT6H, ARHGAP39, ADCY7, LONP1, CUL3, KAT5, SMG8, FBXW4, PEX2, ENO2, COIL, NEB, ATP5F1A, SYT15, RBM4, TGFBR2, FLOT2, CDC42, TRIM46, CAPRIN2, ATP2A2, RNFT1, SPRED2, MED16, TRAK1, YARS2, DEAF1, PPP1R11, LRP5, GATA2, IMPACT, TWF1, ARHGAP44, TIAM1, TRIM6, TBK1, PKD1, PAX6, SMG5, WDR24, NUP160, CRY2, SNIP1, FSTL3, ARID4B, EDA2R, LIN7A, YLPM1, DCUN1D2, SLC25A36, PRPF8, TBC1D10A, LGALS1, IQCE, CELSR2, HEBP2, ELK3, CELF5, TNKS, TMTC3, TRIO, MRPL34, RNF8, NOCT, RNF213, OMA1, MYH10, STXBP4, MT1X, FOXRED2, KLHDC8B, FEZ1, FAM162A, SIRT2, STK11, WNT11, FXR2, CACNA1G, SDAD1, RPTOR, ROBO3, SYNE3, KATNB1, RUNX1, ACTN2, MGAT5, PURA, TRAK2, HSP90B1, MUC1, DOCK8, RNF4, FOXN3, CCAR1, BAZ1B, SMG9, AKR1B1, PLK1, MDK, USP34, FZR1, IRS2, VPS35, PACSIN1, CLSTN1, INTS1, HMGA1, VPS37B, NPC1, NDRG1, AFF4, SMN1, RALB, TMEM64, AURKC, WDR91, BLOC1S1, CXCL16, TNFAIP3, TNFAIP1, MALSU1, HSD17B4, ARNT, PPARGC1A, BCAP29, AKAP13, ZNF608, EEF1A2, DUSP9, MED17, AP3S2, PARP9, FRMD6, NDUFB4, RPS28, FHIT, WASL, SRC, PARL, MICAL2, CBY1, CASP6, PRKCQ, RTN4, GLI3, TOPORS, MRPL44, FOXO3, GOLGA7, KIF18B, SKA2, SMARCA5, COQ6, CISD3, HTR2B, AKT1, BCL7B, SEMA4B, GARS1, SLC25A23, SCARF1, MAPK8IP2, NRBP2, RYR3, SLC39A14, SLC4A2, NSMCE2, PTPN23, DCAF6, DAB2, NEDD4L, SOX3, GFAP, OSBPL5, PARP14, TENT4A, EPS8, ZDHHC8, HES6, CSF1, CCP110, MPI, RNASEH1, RIOK1, PLEKHA3, COBL, RPLP0, LPAR1, RRP8, SRRM2, PEX1, CRMP1, HERC4, BZW2, UBE3B, BAIAP2L1, EPHA2, UBASH3B, MBTPS2, SCIN, UBN1, DCUN1D3, RAPGEF2, GJA5, SNRPG, DAB2IP, IFI16, SNCA, HMGB1, AP2A1, MTCL2, BRCA1, TPPP, MBD1, CLU, OSBP, RAG1, SQSTM1, SMARCA2, AXIN1, COQ5, ADD1, MTMR4, CEP250, FYCO1, DEDD2, SSU72, SMCHD1, SLAIN2, RAB11A, GLIPR2, RELA, ATN1, CORO7, UBE2J1, ZFP36L1, SORL1, PHB2, NEK2, TAF9, SIPA1L3, RPS6KA1, USP30, POLE, MAD2L2, STMN3, SDHAF3, ZFP36L2, AHR, SORBS1, KIF3A, AMBRA1, TUBB4A, NUP133, ARHGAP35, WNT8B, FURIN, CACNA1C, COX15, GNPTG, MUL1, ITGB4, AURKA, KNDC1, KCTD17, TM7SF3, BAG2

Column: 41467_2025_59427_MOESM4_ESM.xlsx-GOBP_KOvWT-Unnamed_16
Genes (484): VLDLR, ANAPC10, LIMA1, AP2A1, TRIM38, AP3S1, GATA2, ACVR1B, BMP2, PAFAH1B1, VPS35, PPM1F, AQR, EPB41L3, MFAP2, PHB2, COX4I1, ADCY6, FBXW5, RPL10A, TYMS, HDAC9, SMG5, IGFBP6, ZFP36L1, FLNA, KIF2A, ENO3, CHEK2, CHD7, CASP8, MDK, FUT1, PTPRF, PVR, BRS3, PPP1R2, TSKU, ALOX5, KLHL20, ATG14, INSIG1, ARRB1, NR1H3, SEMA3A, MYO18A, RPS6KA2, PCSK5, BRCA1, MRPL35, DPYSL2, TMEM230, FLOT1, RECQL, LOXL3, ADD1, TXN, ATXN3, KIF1C, PKD2, SIPA1L3, STBD1, FGF9, ZDHHC4, MAGI1, CDH2, CASP3, RNF5, HNRNPLL, HPS5, MBIP, CPNE1, ZFYVE27, SEMA4C, SART3, SNX10, HOXD4, SLC6A4, ELK3, PLS3, SEMA4B, RAB3A, HERC5, EXOC7, CASP6, HDAC6, CARD10, LRP2, NDUFC2, RPP38, EEF1E1, PPARGC1A, POLB, RAB43, TELO2, PICK1, HMGB1, DNM1, MAPK1, DEAF1, CIAO1, NADSYN1, ASF1A, TWF1, NEDD4L, TERF1, ZDHHC1, RFX6, TAF11, LRRC8E, ACAT1, TNKS2, RBM4, ROBO1, YLPM1, NRCAM, OTUD7B, TPPP3, SPTY2D1, MLXIPL, FGF5, FGF8, SELENOK, CPLX1, TUBGCP3, GSPT1, GOLGA2, POLR1H, SETD7, PIBF1, CELSR2, SMARCA4, KRT17, MUL1, CBARP, ZFP36L2, MAGOHB, TUBG2, QSOX1, HECTD1, ZC3H7A, HCFC1, SYDE1, GGA3, RPS6KA4, PTPA, STK11, NKD1, STMN3, HIF1A, CAMSAP1, TRAPPC12, RAB11FIP1, DLG5, CAMSAP3, RNF115, EPG5, MED17, WDR24, ARHGAP4, NUP210, MRTFB, SNX3, AKT1, SEMA3E, SH3BP1, LIMK1, MDM4, DTX4, DPF2, IRS2, ANKFY1, CDC42, PKMYT1, NOS1AP, NUP160, SYNE3, SYT9, ECE1, IPO9, BMI1, VPS39, TENM3, H3-3A, SH3PXD2B, FLOT2, VANGL1, RNF213, OFD1, DPYSL3, RPL6, FLII, UBB, KIF3A, MAP2, ZC3H7B, PODXL, SPTBN1, ZCWPW1, CUX2, RIOK1, RSPO2, LDLRAD4, DTD2, JAK1, PPP1R9B, AURKA, PTHLH, IGF1R, MAPT, ME1, EPS8, NELL1, BICDL1, LRP8, HSF1, DNAJC15, DAG1, BCAR1, SCAF8, TICRR, KIF1A, ATG101, PLXNA1, DUSP16, STX10, POLD1, MARK4, SORL1, RRP36, COX15, NUDCD3, RYR3, MEGF8, DAAM2, TRIM6, GRB14, CIC, RASSF2, LDB1, RPL17, UAP1, FHL1, WDR43, C1QTNF4, NFATC1, KNDC1, LIPE, RTN4, FOXO3, B2M, SPDL1, AP4M1, AHR, BEGAIN, TM9SF4, OSBPL5, PTGES3L, RBM3, ZMIZ1, RPL9, PAK1, ITGA2, WIPI1, FOXO1, BZW1, WASHC3, KIAA0753, SMAD7, NPC1L1, ODF2L, UBQLN2, NKD2, DYSF, NLRC4, PKD1, HTATSF1, HMGN3, PPP2CA, PTPRJ, RBPMS2, NBN, ARHGAP35, CFL2, ABCA7, CLN5, JMJD6, MED4, TGFBR2, SEC63, B3GAT3, RAD23A, TOP1MT, RIMS4, NOS1, TAF5L, MARK2, MEOX1, DVL1, SRGAP2C, RELN, BAIAP2L1, CCN6, CKAP5, ING2, RELA, APEH, TBC1D31, ORC6, RAB29, PLOD3, GCSH, TIAL1, HTT, MAIP1, SNX33, CEP131, SMG6, PLXNA4, HINFP, SHH, SACK1D, ATG4D, YBX3, TRPM4, OS9, RAD54B, CRY2, NFKB2, NDUFB4, PLN, EFNB1, NDUFB3, TNFAIP1, PPP6C, BLOC1S3, SESN2, RNF8, SCAMP5, DSTN, MECP2, CABIN1, CHD4, SKA2, CAPZB, RPS19, ATP5PO, CDC27, RIMS2, ING4, CCNI, MCM4, SIN3A, HIPK2, PHETA1, NDUFB11, ATP9B, EEF1B2, PML, USP8, HJURP, UBE2W, TBK1, SLC8A3, FKBP1A, CORO1B, RBFOX2, PPT1, APOE, COQ5, CLU, CXCL16, MYADM, CPLX2, IKBKE, PARK7, RNF169, BCO2, PINK1, RNF2, GLI3, TGFBR3, LRP5, TMED2, MED12, CAV1, SRRM2, NEURL1, IQGAP1, AKT2, ATP5IF1, ADD2, PTN, MLST8, INTS3, BLOC1S5, PLXND1, CDC25C, FOXN4, MAST3, DACT1, MAPK15, ZFYVE26, HINT1, CERS5, ERBB2, TANC2, STX3, SNAPC2, ZC3H12A, DOCK7, MEF2A, HOXB8, AXIN2, GPC3, APLN, KIF22, RPS27L, RAP1GAP, CRMP1, AP3M1, RNF19B, KLHL22, SMC1A, TFG, BMERB1, LDLR, DNAJC1, UBE2L3, NAP1L2, MED16, PEX2, SNIP1, OPTN, NSG1, BRD7, HDAC8, ETFA, RPTOR, HERC4, PREX1, SMARCA5, NFKBIA, AKAP5, MAPK3, LTBP1, LMNB2, MKI67, SORBS3, RPF2, LGMN, NDUFB1, ARHGEF10L, ZDHHC21, HOXC9, TMEM101, DIAPH1, PRDX5, RPL8, MRPL39, SYNE2, SCN5A, SEMA3D, PRKD2, KIAA1217, BLOC1S1, YARS2, TRIM9, RAB11A, EIF3M, NTN1, ARAP1, MAP6, CELSR1, WNT11, RPP30, MYDGF, TIPRL, KAT5, DYNLL1, FZR1, ALKBH1, ATP2A1, PAICS

Column: 41467_2025_59427_MOESM4_ESM.xlsx-GOBP_KOvWT-Unnamed_17
Genes (480): PHETA1, GCNT2, ZDHHC4, MARVELD3, MRNIP, MPV17, POLL, SMDT1, WNT8B, ANP32A, RPS6KA4, WDR12, SMCHD1, CASP10, LDLRAP1, PARK7, TANK, ZDHHC22, PAK1, THBS1, GGA1, ARRB1, ZDHHC1, MDK, CTDNEP1, RECQL5, ATG101, PSEN1, UBE2L3, PPP1R9B, USP8, MAPK7, APBB1, EPM2AIP1, PTPRM, RAD23A, RUNX1, STK33, TRIM5, ZDHHC8, PKD2, HINFP, MCRIP1, KAT5, SUFU, MACROH2A1, SSBP1, SYNE2, CDK6, RRP36, QARS1, GLI2, HOXD3, RPS19, ALCAM, ME2, RASA1, AP4M1, JADE3, CHD6, NUB1, UTP15, RBSN, POT1, DACT1, GJA5, RECQL4, TAPT1, ZC3H12A, SRPK1, ENSA, PIM3, CASP6, LDB3, YBX3, DNAAF10, SUPT6H, MOSMO, SACK1D, BICDL1, LRP2, MLST8, BRCA1, PSMD6, PLXNA4, FOXO3, NDUFC1, FGF8, MEF2A, BAIAP3, MRPL4, PKP2, POLR2A, SCAF8, AP1S1, NDUFB3, TPPP, EXOSC6, PLXNA3, BAG3, SNX33, CUX2, POLRMT, RPS6KA2, PTPRG, CUX1, RPGR, PUF60, CAPZB, SYDE1, SH2B3, RPL17, SIRT2, AKT2, EEF1A1, SMAD7, ZNF609, COL4A1, FOXM1, PORCN, STK11, ZDHHC11B, VANGL2, MAST2, GLI3, NDUFB4, RBM3, MYO6, SYT7, PTGS2, PARD6A, NCKAP5, SCN3B, ATOH8, EXOC7, ARHGEF10, DLGAP4, ECSIT, CELSR1, CEP250, EIF3L, RIOK2, WDR24, PTPN23, TGFBR3, EXOSC9, PTK2B, MELTF, SCFD1, ZNF207, VAV2, UBR5, FUZ, SEMA3A, CARD10, SEMA4C, ANAPC4, ERN1, PTN, AKT1, RSPO3, LONP1, RPL7, TRIM6, ORC1, TAF5L, MIEN1, ACACB, ENO1, SEMA4B, OBSL1, GRIK3, ATG3, TERF1, RBM6, HK1, UBASH3B, RAB8B, SNAPC5, SLAIN2, LIPE, RPL8, TIPRL, CHMP1B, RAC1, RNF157, PEX2, ATP5IF1, ADCY7, MFHAS1, BLOC1S1, SCAMP4, FGFR2, GSN, STK10, BABAM1, TTI1, CPLX1, PFDN6, PDCD2L, CDC42, ACAT1, HSF1, MAPK1, STMN3, METTL13, SYN1, MBD1, BRS3, DEPDC1B, TRIOBP, EP300, MAP1B, NEUROD2, PPM1F, CELSR2, PEX13, AQR, HERC4, FLOT1, NR1H3, CREB1, GNA12, FGFR1, KNSTRN, SLC3A2, TMTC1, TBC1D14, CPAP, MICAL2, RXRA, RPL6, MRPS10, ANAPC7, H2BC9, TRAK2, WDR6, MALSU1, TLCD3B, TUBG2, SMC1A, DENND5A, SYAP1, CAMSAP3, SLC16A2, MAPK13, AP1S3, MET, PPP1R2, DGKQ, HIPK2, MRPL34, NFKBIA, BRD4, GLE1, ASGR1, NUP133, EPS8, SMCR8, SEMA3G, HERC2, LIMA1, GART, IFT122, WNT11, NTF3, MED1, NEK2, CCAR1, ANKS1B, CEP192, GUK1, TGFBR2, SMG6, CASP8, NELL1, YARS2, PHF8, TIAM1, FHIT, HIF1A, MED10, ITCH, SMG8, EEF2K, CNOT12, CAMKV, OFD1, ADCY6, UBXN8, FRZB, RIMS3, G3BP2, TBX20, BLOC1S3, TRIO, SMARCC2, PPP6C, HOXA5, NEDD4L, ISL1, ANK2, MIB1, FNIP2, CERS6, SALL1, FGD5, DNM2, CWC22, USP30, RBM4, ORC3, LMNB2, RPTOR, MED15, CACNG7, ARL6IP5, WWP2, ARHGAP35, UNK, POLR3F, DVL1, PAX2, APOE, ADGRA2, SLC25A25, PODXL, ZC3H7B, AP3B2, DYNLL1, GPC3, RSF1, ZNF284, ZNF10, CORO7, FGF9, KIF5A, HEYL, TSKU, TENM4, LRP4, SCIN, TMEM108, BAZ2A, RNF111, BAIAP2L1, ZNRF1, DNER, SORL1, HDAC6, PBLD, MEIS2, RNF115, ZFP36L1, INTS10, CPT2, NBN, RMP64, RTN4, KPNA2, RASSF2, PITX3, AXIN2, TMA16, BSN, HSPD1, PLS3, PREX1, FOXO1, AMBRA1, MYDGF, METTL18, UBB, PLXNA2, NDUFB11, PCSK5, SNRPA1, NEIL2, PSMG1, LGALS3, RAP1A, SYN2, MAPK15, ERBB2, IGSF9, SORBS1, PTPA, ZC3H14, PPP1R7, SIN3A, SUMO1, BMI1, FXR2, INAVA, CAMK1, HMGB1, SFRP1, HMGN1, PRP4K, PARL, SHARPIN, AKT3, CDC25C, KIAA0753, WLS, CAMKK1, SEC16A, CHEK2, NRBP2, VPS11, TMED2, STXBP5, SLC39A10, XRN1, ROBO1, BACH1, ATP5MK, MAP6D1, DPF2, NDUFB1, CLU, WASHC3, AURKA, CLDN10, DLG4, ALX1, STYXL1, HERC5, ARHGAP44, FHDC1, NRAS, FTH1, WDR90, GNPTAB, SLC8B1, NUDT15, PPP2CA, NECTIN1, CASP3, ELAPOR2, BLOC1S5, CDH2, EPHB1, PHLDA3, LCMT1, AP3M1, LDLR, POLR3K, TP53INP2, PSME1, NDRG1, LRP8, SHANK3, LIG4, CHAF1A, CKS1B, TNFAIP3, THG1L, PRR5L, CPNE1, RAB43, CCNH, ADCY5, DPYSL2, NPC2, EPHB4, RHOT2, MAP6, CENPE, JADE2, TNFAIP1, COMMD1, FZR1, SOX6, PALM, SMARCA5, ZFP36L2, PINK1, LLPH, PCLO

Column: 41467_2025_59427_MOESM4_ESM.xlsx-GOBP_KOvWT-Unnamed_18
Genes (450): LDLR, NUDT15, HECTD1, RNASEH1, TBK1, DPYSL3, PPP1CB, TIMM21, ARHGAP42, PLTP, BAG2, SFRP1, ZDHHC4, TRAPPC12, EPHB2, RFLNA, CACNA1C, NLRP6, TNFAIP1, MAGOH, AURKA, HEYL, CORO1A, NF2, C2CD2L, MECP2, SH3BP5L, FGF8, ATP5MG, MAGI1, NOCT, NAP1L1, SNX16, EMC6, RBM4, UNC5CL, KHK, CHCHD6, MRPL14, RORA, PIP4K2B, EXOC6B, PPP6C, AKT2, SYN2, POLD1, IRS4, MAST1, KCNQ1, LRG1, ABRAXAS2, STK11, HK1, HERC4, KCNJ3, CTSH, PLK1, POU4F2, ACTN2, CDK16, TBX20, USP4, ORC1, ATG12, NDUFB3, SHANK3, NSL1, NOM1, MDK, IGF2BP3, RAC1, MAP2, GGA3, ZC3H12A, TYMS, MED31, DNM2, TBC1D7, MLXIPL, PLXNA3, PRKCZ, CASP10, KAT5, GCNT2, CLU, QARS1, ING2, SNCG, SART3, NEFL, PLEKHJ1, RPL14, SUPT6H, CRTAC1, CRYZ, TP53INP2, AP1S1, KIF2C, ARHGEF10, ROBO1, BRCA1, CDC27, RPS6KA1, DPYSL5, BCL7A, FASTK, ZDHHC11B, PURA, CAPZB, MTMR4, EVI5L, PAK1, RPS15A, ENPP2, NDUFB1, SYT7, ATP5F1A, CHD3, VPS11, SEMA3E, MID1IP1, EMD, SRC, PTPN2, MRPL34, TGFBR2, SUN2, IFI16, GABARAPL2, PKD2, LUC7L, NADK, OSBP, RIMS2, HSPD1, HSD17B8, AP3S1, HOXA4, FLNB, SMG5, SCN5A, SEMA4C, RIOK1, STX18, HSF1, NEO1, MAP6D1, EFNB3, MRPL13, ZNF568, INPP5K, TRIM27, AKT1, FLOT2, VHL, DISP3, CHEK2, EP300, SEC22B, WLS, SLC25A33, HOXC9, ADD2, CXCL16, ZDHHC17, ALOX5, MAPK8IP1, EPCAM, CTIF, SEMA3G, PRP4K, BAZ2A, KIF1B, VPS33A, B2M, PPM1E, PPM1B, RPTOR, NDUFA9, CEP250, ESPNL, VPS35, MARK2, ING4, FGF20, TBC1D14, CACNA1H, UPF1, SRP14, STMN4, RSPO2, NKD1, TYW5, AP3S2, EIF4E, TOPORS, NDUFAF1, WNT11, LGALS1, ZFP36L1, GLE1, MRNIP, KIAA1586, SHH, NELL1, MAP3K5, GLI3, OCLN, RELN, SMPD1, SOX3, PPP6R1, EIF3J, RASSF2, IL27RA, RAB8B, FBXW11, RBFOX2, RINT1, POT1, SCIN, RASAL1, ARL6IP5, ANAPC10, ING5, SCP2, PUF60, MAPRE3, FANCE, PIBF1, ALKBH5, MARVELD3, TMED1, SULF2, ANXA6, SESN2, SHANK1, FLOT1, KIF5A, LGMN, PDK2, RPS6KA2, ATP5MK, PCBP3, RXRB, TPPP, NR1D1, CDC40, PEG10, SEC61B, ZNF703, GAK, PIDD1, NUAK1, BOK, TP73, ATP5MJ, MCM2, ANGPTL7, CDC42, GSPT1, IL6R, CARM1, COX4I1, TENT4A, GPC3, PPME1, HERC5, APOE, E2F2, ARHGAP35, PCK1, SIRT2, EEF2K, EIF2B1, MPHOSPH10, PARD6A, MLST8, HSPA1A, FXR2, NCKAP1L, RPL9, AGO4, ATP5IF1, ORC3, ATP13A2, PAFAH1B1, RTN4, DOCK11, SEPTIN7, INTS2, ARHGAP44, RNF115, CDK5RAP2, TTBK2, TTC28, PCNT, PTK2B, UBB, DSG2, SYNCRIP, ARRDC4, GBA2, CEP83, RAP1A, BAIAP2L1, RPS19, OPHN1, PINK1, ZFYVE26, PTPN14, NPHP3, SYN1, SCARF1, NUF2, MRTFA, HOXA5, AP4M1, SNX3, SDF4, COG4, LZTS2, SEMA4B, DVL1, CCDC91, TBCB, BACH1, IGF1R, POLE, DACT1, S1PR2, KIF1C, MAPK7, BLOC1S1, LLPH, RPL6, SRRM1, SYMPK, WDR24, HMGB1, ADNP2, VGF, SLC25A24, PPARG, HIC1, GOLGA7B, HERC2, DAXX, MRPL3, OVOL2, VLDLR, VPS13C, UBASH3B, CASP3, SNRPB2, EPS8, NDUFA2, ABL1, CPT2, SEPTIN1, TMEM102, SPRED2, MYT1L, SAPCD2, RPL7, HDAC9, HLA-DRB1, KCNAB2, RAB11FIP5, MALT1, PRMT5, ZNF207, PTPRM, BACH2, ENO1, BMP2, NOL8, CREB3L2, NFKBIA, SYT6, FAM162A, AGER, POLR3G, UBE2W, TRMT112, KLHDC10, DENND10, TIPRL, PKP2, ARPIN, THBS1, SLC30A9, NUB1, NRCAM, CEP192, KNSTRN, PLOD1, TXN, DUOXA2, CHRNB2, SMARCA4, NKD2, HIF1A, SIPA1L1, KIF26A, BAIAP2, MAP6, HEY1, DOCK7, SETMAR, RNF4, CASP8, HOXB9, AUNIP, MYO1D, BLOC1S3, SUFU, SNAPC2, CUX1, TSKU, SMG6, WASHC3, BBC3, IGFBP5, DYNLL1, CPNE1, RSF1, ZBTB7B, SREBF2, ASS1, FLNA, PPP4R1, PRSS8, RABGEF1, FYCO1, INAVA, AXIN1, TBXT, PPM1F, NMRK2, SMG9, PKD1, ZNRF3, FAM53C, PAX2, MED18, STX5, IRAK1, AFF1, ZNF282

Column: 41467_2025_59427_MOESM4_ESM.xlsx-GOBP_KOvWT-Unnamed_19
Genes (446): ARVCF, TNS2, RASIP1, NOCT, E2F1, MRPL42, WLS, PCID2, RAB2A, PRELID3A, LARP1, HTR2B, CDR2L, NDUFB4, NKX2-5, SNRPE, KPNA6, ATIC, CEP290, CREBBP, RERG, SNCA, ZNF609, ACOT8, BRCA1, CNN2, CAMK2N2, TBK1, POM121C, PKD2, RFC5, TLE1, TRAK1, LZTS1, TRPM4, BCL7A, FRZB, NDUFV1, ORC2, UNC5B, GOLGA2, ADAM17, FANCG, ING2, RFX1, NDUFA8, UBE2S, SYN1, STYXL1, COMMD1, ATP5F1A, PABPC4, ARHGDIA, DSG2, SYT11, MAPK1, PAX2, DLGAP1, PPM1F, CDC25B, MYO1E, UBE2L3, NEK2, SACK1D, EXOC6B, CNEP1R1, GGA3, METTL18, AKT2, SIPA1L1, DNAAF1, RASA1, ZMYM3, VPS35, ANK2, RIOK1, HNRNPK, LIG1, OCLN, PFDN6, MAP1S, PRNP, RAB11A, CARD10, MYDGF, JADE2, RUNX2, NRBP2, KIAA0319L, CSNK2B, SUMO1, L1CAM, TUBGCP6, FGF9, PKD1, FGF8, MEF2A, HDAC8, MAP4, HLA-DRB1, DNM2, ZNF488, TEKT3, MALT1, PDK3, GPC3, CEP192, PALM, NUB1, PHLDA3, YARS2, RPL7, ATG9B, RAC1, CDC27, TRIM2, EPHB2, SRGAP3, WAPL, KIF3A, RHPN1, UBQLN2, ARHGAP4, SCP2, TCHP, ARPIN, SLC9A1, DACT1, PLXNA2, RAB11FIP5, IFT57, SUPT16H, STING1, HIF1A, SMAD7, TAPT1, TIPRL, MUC1, CALM1, MDK, EFNB3, SEMA4C, RNF111, IL27RA, TRIM11, CCBE1, APOE, SYAP1, CAPN5, ELOC, KAT5, ACTN2, TGFBR2, THTPA, SMOC1, ZDHHC17, CALD1, ZNFX1, RPS7, RYR3, PIP4K2B, MAP3K5, SEMA4F, HECTD4, OFD1, COBL, AP3M1, LDLRAP1, DOCK7, SHANK3, CHD4, ARRB2, DHX15, DARS1, ARRDC4, DAPK1, CHCHD4, SMPD1, GOLGA7B, FIS1, ARHGAP35, FBN1, BCS1L, DGKQ, IFI16, AP1M1, EMD, BCL7B, PLEKHJ1, BMP7, CEP83, AKT3, SCAMP5, MTPAP, PIBF1, CAPRIN1, MAP1LC3B, PCLAF, CELSR2, SNIP1, HGS, UBN1, ISL1, AP3S2, ADCY6, ACVR2A, DVL1, C3, HMGN1, CCN6, ERCC6, PRKRA, ORC3, FA2H, CDKL5, RPTOR, AUNIP, GLI2, IGF2BP3, NCOA2, RNFT1, CWC22, PCLO, STUB1, SEMA3G, MRPL58, NTF3, NFKBIA, ACAD10, ZNF568, MAP1B, HECTD1, PLAA, ING5, MARK3, BAG2, SNX16, MBIP, DAG1, RCC1L, SLIT1, ZNF385A, ANKFY1, DPYSL3, BLOC1S1, PML, SUFU, SYNCRIP, CUX2, FBXO31, SEC16A, SHH, PREX1, TRAPPC12, HIPK3, VANGL2, CDC40, TMED7, SMARCC1, LZTS2, TFIP11, DPYSL2, OPHN1, ZNF469, TRIM27, NUDT15, BAZ1A, FPGT, MYO1C, PPHLN1, POLD2, TXNDC15, POLR2A, EXOC7, CHRDL1, MED1, NSL1, EXOSC9, TRO, RAD50, MARK4, ELOVL4, ATP9A, RAB10, RXRA, SIRT3, PPP6R1, BHLHA15, SPICE1, GNB2, UQCR10, UTP15, DPYSL5, CEP131, CASP6, MAGOH, IKBKE, RBFOX2, ENPP2, CASP3, TEFM, NALCN, FBXO2, RBM3, TSPYL2, ARFGEF1, AP1S3, SYDE1, DLG4, STX5, FEZ1, HDAC6, PPP4R1, RPL9, QSOX1, ZC3H12A, NRCAM, REL, HMGB1, DEAF1, RECQL5, PPP1R7, HOXA5, BABAM1, CDC42, AKT1, ALDOA, THOC1, MAPK3, SVIL, MED18, EPHA5, RPS19, MAPK10, DENND10, GRM2, EMC6, SOX6, KANK3, PPP1CC, STK11, TJP2, CSNK2A3, GIGYF2, PUF60, LCP1, GGA1, RPL14, DENR, ESPNL, MAP4K4, KIF13B, RSPO4, ARL6IP5, EIF3G, EEF1B2, TSPO, MTCL2, PTK2B, TRIM68, EXOSC6, SMG5, STMN4, CPNE1, S100A10, ADAMTS7, INSC, KLF10, FABP3, UBXN4, LRP8, CHEK2, UCHL5, TDG, TRIM39, SEMA3E, SRRM1, PLXNB3, RRP36, TRAF7, ZDHHC1, SMG6, PRDX2, ATP5MJ, ADAP2, B2M, HERC4, NDUFB1, PSEN1, RAG1, MAPRE3, MAP4K2, MAP2, SVBP, MTRES1, TSEN2, LGALS8, TMED2, NELL1, CYP26B1, COTL1, GRK2, RABGEF1, RASSF2, PPFIA2, FOXO1, CEP250, CARM1, MAP6D1, HOXA4, TRIM6, PNPT1, PODXL, DOCK11, MRPL13, FGF5, E2F3, FASTK, DVL2, IRS2, PSMD6, WNT11, MYLK3, ZMIZ1, VPS51, ZFP36L1, MED6, EP300, IGF1R, FZR1, SYT6, CKAP5, SNCB, RBM4, CAPZB, TUBGCP4, BBS10, MEGF8, APC2, BCL3, HECW2, RAB29, ALKBH5, KIF1A, ERBB2, HNRNPC

Column: 41467_2025_59427_MOESM4_ESM.xlsx-GOBP_KOvWT-Unnamed_20
Genes (452): ARHGAP42, PCK1, AGO2, SNIP1, TEKT3, MAP2K3, UTP11, RYR3, CDH4, CAMTA1, PIM3, PDZD11, MTDH, SMARCC2, CGNL1, TIMM23B, TGFBR3, FGF9, LLGL1, BCL3, PMEPA1, TNS2, SEMA3F, PDK2, MADCAM1, CAD, ECT2, FRY, SHH, ARHGEF10, ZDHHC9, ZFYVE27, SNRPB2, PLEKHJ1, SDF4, DVL1, GBF1, UBE2L3, PPFIA4, BMP7, GRSF1, RHBDF1, NOM1, EGFL8, PTCH1, SCP2, ZNF385A, TRPM4, RIMS2, EIF2S3B, QARS1, CALD1, OPTN, SIPA1L1, NDUFC2, KLF13, SLC39A14, PCBP2, VBP1, PPP1R9B, CAPN1, DGKQ, SYT11, DENND5A, MTIF2, RAP1A, NCOA1, TRIM46, WDR77, GPX8, SEMA3G, SRRM1, AP1S3, TPPP, DAXX, UQCR10, ADD1, COA1, ADD2, JMY, BOK, PACSIN2, BMI1, ZDHHC4, RIOK2, DUSP16, MTRF1, SHANK2, NTN1, PCBP4, KCNQ1, PFN2, MAGOH, PLTP, THBS1, MYOM2, DNAAF1, CCNL2, FSTL3, HNRNPA1, EMD, NKX2-5, UBXN7, WNT11, FBXW8, PSAP, SEMA3E, RPTOR, DDR2, FSCN1, KCNH2, GOLGA8T, RSPO2, UNC5C, MORF4L1, VPS35, SHISA5, FHDC1, NEK4, LZTS2, HOXD9, NDUFB3, CCT2, ARHGAP44, SLC30A9, MEGF8, MAP6, EVL, MAP4, TBK1, UBB, UBQLN2, ABL1, RPS19, HOXB3, VPS11, CHD3, CEP192, ASCC3, MED1, TNFRSF1A, ERC1, UBE4A, DPYSL5, CSNK1D, CTSC, MDH2, CDKL5, SPDL1, FGD6, KAT5, CCM2, LDLR, DAPK3, ATP13A2, MTA1, PHLDA3, RNF157, KCTD11, CHEK2, FLNA, MAP2, ERN1, E2F2, JADE2, MRNIP, ADAM17, TBC1D7, UQCRH, CPNE1, NUB1, RPA3, GGA3, SMAD7, ATP2A1, BCCIP, C1QBP, RECQL, TGFB1, TBX20, TRIM6, CDR2L, SMO, PTK2B, PDK3, VPS51, HOXC6, MPV17, ATP5MG, ZFP36L1, OXA1L, NPM1, PKD2, TRIM5, ALKBH4, PGK1, PAK1, PRKCA, PPP6R2, POLD1, EP300, RNF111, SLC25A23, SLX4, ALKBH5, GLE1, TAOK2, COX6A1, RAB8B, MYH10, MOAP1, LARP1, RNF40, HGS, RAB29, SUMO1, ATP1B3, SIN3A, H3-3A, JMJD8, WNK1, KIF23, GRB14, MINAR1, HIPK2, MAPRE3, NUCLEOLIN, PPP1CC, KIF1B, TAPT1, PIDD1, AP1S1, UNC5CL, RTN4, ROBO1, PNPT1, PRELID3A, LMAN1, ME1, RBM3, QTGAL, RNF216, THOC1, TUBGCP3, MRPL35, THG1L, ATG3, KIF1A, AKT3, SPG11, HABP4, DVL2, MTRFR, UTP15, EFNB3, CYREN, STMN3, WLS, GIGYF2, TMEM33, DOCK11, RIMS4, HDAC8, AXL, VANGL2, HSPA1A, DACT1, PHGDH, CASP8, SEMA4F, SEMA4D, VPS33A, ZC3H12A, OLFM1, DACH1, HECTD1, JUNB, NEDD4, MICALL1, NEO1, FAM162A, SOX6, RNF115, CREB1, BCL7B, RXRB, MYO1C, BRD4, SHANK1, MAPK1, GORASP1, B2M, HECTD4, CTSK, RPL7, MIEN1, PLXNA1, PCLAF, AKAP13, BDNF, LMNA, RPL6, PRKCZ, DTX3L, GCNT2, UBQLN4, PRELID3B, DSC2, FLOT1, EPHB2, MDK, SART3, SEPTIN2, ANK2, C5, CCT6A, CASP3, DUOXA2, GEN1, UBE2S, CD2AP, WDR43, HOXA5, PLXNB2, HTATSF1, SMAD4, PLCG2, AP3S1, SON, SMPD4, SH3BP5, MAPK11, SPICE1, NEK2, TAB3, PLXNA4, RSPO3, SCN5A, AKT1, TOPBP1, GNB3, BAG2, SOX3, PRDX5, POLB, TBX1, AKT2, PPP2CA, KIF18A, BABAM1, NBR1, PINK1, TRIM27, DPF1, E2F1, MAPK3, TSPO, NUP160, HOXB9, MAF1, ARID5B, SKP2, ATP5F1A, IFI16, NDUFA9, RPL14, SPTY2D1, CADPS2, TP53BP1, CAMSAP3, BMF, ARL6IP5, PPP6C, EID1, OFD1, SH3BP1, NTF3, CALM2, DPYSL3, NBN, DVL3, NRBP2, DEAF1, MRPL2, DKK3, BLOC1S1, GLI2, DECR2, SALL1, GABARAPL1, RHOC, MED17, ELOVL5, DICER1, RPL36AL, MARK2, CDH2, NOS1, NEURL1, GABARAPL2, ANKZF1, RAB10, RASIP1, TBC1D17, GSN, DEPDC1B, SFRP1, MNX1, SMG6, SMG5, SMARCC1, ACADS, ADSL, SYNJ1, SAP18, KIF5C, HEATR3, UBE2B, MAPT, ELOC, WAPL, UBE2N, DNM2, ANKFY1, ING4, INPP5K, PCNT, PIBF1, SNCA, DYNC1I1, SUPT16H, IFT25, ZNF282, GLUD1, PIP4P1, HIF1AN, CACNA1G, NLRP6, DNER, PCSK5, SCAMP5, RCE1, MAP3K5, HMGB1, SNRPF, EIF3E, ZDHHC7, RECQL5, YRDC, CLIP2, YARS2, CDC27

Column: 41467_2025_59427_MOESM4_ESM.xlsx-GOBP_KOvWT-Unnamed_21
Genes (433): GRPEL1, SMARCC2, EIF3F, BCL7B, COPG1, DYRK1A, FGF20, CDH2, MAPK11, ALX1, DAXX, DPYSL2, PBLD, DPYSL4, GLE1, PERP, PRELID3B, MAPT, ALCAM, UBE2L3, ORC2, ERBB2, HOOK2, EPS8, TICAM1, TLE4, DPF1, DIMT1, PREPL, RAD51, HERC2, C1QBP, RNF115, CKAP5, MARK3, HES6, UPF1, SCMH1, LIG1, POLL, ANK1, ZNF207, MYO5B, MAPK7, LMNA, CDKL5, ACOT7, CAPN1, TGFB1, ZNF703, GNL3, NF2, PKD1, ATP5MG, RBM4, DDIT4, MED7, TINF2, PLXNA1, ETFDH, TYW3, DHX16, ATG9B, AP1S1, ATP5F1A, PABIR1, RPS7, SPICE1, NDUFS7, TK1, COX6A1, SHH, HCN2, CHEK2, SMO, PINK1, UBE2E3, EID1, MCMBP, MAP2K5, FRZB, CCNL2, PHLDA3, PCSK5, NTF3, METTL4, MACROD1, MAPK8IP2, KIF5C, BICDL1, ALKBH1, RAP1A, TOPORS, MCM2, PCLO, STX1A, NBN, AURKC, DYNLL1, ERCC6, MBOAT7, UBE2T, SREBF1, SEMA4G, RFC3, RIMS2, SEMA4F, GLUD2, LMNB2, AKT2, PIK3C3, PPP1R13L, SOX6, CACNA1G, THG1L, OPHN1, PIBF1, NCOA6, ATXN3, HSPA1A, AKAP9, BCAS3, KCNQ1, BAIAP2L1, SNCG, CDK5RAP2, SPTY2D1, MAPK1, RAB2A, ACTN1, NDUFC1, LYN, AEN, LLGL2, AP1M1, SUPT5H, ACTN2, FASTK, PPARA, TAF8, ZC3H12A, DPF2, SELENOK, TBC1D22A, MAP4K4, APC2, TCF4, CDK16, RHBDF1, RAPGEF2, SEMA6B, NKX2-5, PMEPA1, PEG10, E2F1, COX5B, GALNT10, FBXL17, DYNC1H1, HNRNPA2B1, SUMO1, MDK, E2F3, RALBP1, MICAL3, UCHL5, ATP5PF, TBL1X, GNA12, IGF2BP3, CAPZB, NDUFA6, CHN1, RNF111, NOP56, MTA1, ING5, RASA1, POU4F2, ZBTB16, DPYSL3, SEMA3F, DDX39B, IFRD2, SRGAP2C, ANAPC7, ISL1, PRKACB, FGFR2, UNC13B, TEX14, ATP13A2, AP3S1, HOXB3, CSNK2A3, FLOT2, AKT1, PARD3, RIMS3, KLHDC8B, RASD2, ARHGEF10, IDH1, NRCAM, SMPD1, ATG9A, KIF23, ZFPM2, MEF2A, SEMA3E, RELN, REEP5, BMP2, SHANK1, PRMT5, RERG, PPP2CA, CIBAR1, RC3H1, IGFBP6, LRBA, DVL3, LRRC66, ERN1, ZMAT5, HEYL, IGF1R, ARL5A, ARL6IP5, FGF8, RPL36AL, IL6R, PNRC2, MED17, GOLGA7, DVL1, ALKBH5, WLS, DEAF1, BRIX1, CCDC28B, BAG2, CLN5, CTSK, CAMKV, MRPL1, H2BC9, EPG5, SKP2, KIF4A, UBQLN2, XRN1, AP3S2, LCMT1, GOLGA7B, TRIM27, LRRC8D, CWC22, NEDD4, CHST15, PPP6C, CALM1, PAK1, DUSP19, NELL1, CAMK1D, NEMF, ZNF706, WDR91, KPNA2, FBXO9, CHMP1B, KIF18B, MREG, BLOC1S1, EXOSC9, SYNCRIP, CDC42, HOXD4, HECW2, TAF13, DENND5A, NOL10, HSP90B1, PRR5L, CPNE2, FLNB, TFG, TMEM108, BAG3, ALOX5, HPRT1, SARS1, MACROH2A1, ING4, PDZD11, POFUT2, SNCA, ACOT8, UBE2K, USP7, XPO5, EVI5L, AGGF1, PPFIA3, TIMELESS, SFRP1, HNRNPA1, APOD, DVL2, SCN5A, CEP250, PPME1, SMN1, RAPGEF1, TOPBP1, DSC2, BDNF, JAGN1, MED1, MRPL35, TRIM13, TIAM1, RAC1, AP1S3, RIMS4, MAP3K5, KAT5, TRIB3, RPS18, SUN2, BMP5, SPDL1, GNPTAB, PLXNA3, NOX1, VPS35, SNX2, VAMP2, TRIM46, TDG, PLXNB3, NUDT5, SMCR8, RRP36, DDX11, DYNC1I1, CRYZ, POLA1, RFX1, EPHB2, SCN3B, PDK2, PKD2, SESN2, PRKD2, MDM4, ARHGAP44, MTIF3, ACAD10, ZFYVE26, LPCAT3, GCN1, MUL1, TPPP, WNT7B, TLR6, UBR5, MTCL2, TBC1D10A, TBX1, PREX1, SMAD2, HEY1, RBM20, EXOC6B, RXRA, CIAO2A, PPARG, H4C9, ENSA, SIPA1L1, DACT1, ARNT, ABL1, RAD50, OSR2, SMARCC1, UBASH3B, NDUFV1, GABARAPL2, ATP1B3, PDCL3, CPNE1, SH3BP1, EMD, NPTX1, EPHB1, DNTTIP2, HAVCR2, ZNF345, MAP2, STK11, FOXO1, BCL7A, PPARGC1A, INPP5K, WASL, VGLL4, LCP1, NRAS, SEMA6A, SNX16, LIG4, GIT1, CCDC88C, FSCN1, HOXA5, GPNMB, PLK1, PIM3, TBC1D14, MAP4, TAOK2, TRIM4, EID2, TTN, ZNF10, MARK2, ZFYVE27, KCTD2, PLCG1, MAP2K1

Column: 41467_2025_59427_MOESM4_ESM.xlsx-GOBP_KOvWT-Unnamed_22
Genes (420): SUPT16H, CLNS1A, COX7C, PLXNB2, FNDC4, RPL6, AKT2, MAF1, DNAAF1, SYNCRIP, SH3BP4, TRIM2, RMP64, POLD2, ESPL1, KIF22, RIN3, FGF9, TOPBP1, RAC1, SCFD1, UBB, KAT6A, HOXA4, SMG6, UBXN6, COPS8, ARRDC4, MINK1, RHOC, EPHB2, STK11, ERCC6, RABGEF1, CABIN1, MAP3K5, USP8, HOXD4, NDUFV1, ERCC3, IGF2BP1, GHR, METRN, KPNA1, CALM2, LRBA, BMP2, HECW2, MAGOH, SEMA4G, SEMA6A, DDX39B, KIF1A, SMPD1, AP1S3, STXBP5, LONP1, DICER1, RPS5, TAPT1, PRKCA, KCNJ5, FBXW8, SH3BP1, POLL, RFX6, DIAPH1, NDUFA9, TIPIN, FHIP1B, TMEM33, CYREN, NAP1L3, PELO, PRKACB, SUMO1, PPARG, ATP6V1E1, DLGAP3, CDKL5, CNEP1R1, IGF1R, ISL1, MAP2K1, NEK6, EXOC6B, HPF1, HNRNPA0, BCL7B, CDC27, DDX54, IGF2BP3, SEMA3F, FRY, SORL1, CASP8, KIF23, IKBKE, STX1A, BCAS2, PPFIA3, BCL7A, DAXX, SEMA4C, ERC1, PPP1R9B, FOXA2, PREPL, PRELID1, KATNAL2, ELOVL2, GJA5, MYO6, WNT11, DAPK3, RPL36, ZC3H12A, DUOXA2, UBR5, DPH3, JMY, TRPM4, MAPT, GAS2L1, RFC2, RAB8B, CHEK2, NUDT15, FLOT1, NOM1, RHBDD2, SIRT2, RAB29, SFR1, TAF11, NCOA6, CD2AP, MED1, NELL1, TUBG2, CREB1, AKTIP, CTSH, ATOH8, ZFPM2, AKAP13, STX3, AP1M1, GTF3A, RPS19, C1QTNF3, CCDC93, MYO5A, NUB1, DPYSL3, AP3S2, EIF3C, MEGF8, TMEM8B, MIER2, GOT2, MRPL34, PPFIA2, SLC37A4, SNIP1, HDAC6, TICAM1, AKT1, COBL, DVL1, B2M, PPP1R16B, CEP131, RPGR, GABARAPL2, DLG4, PPP4R1, NDUFS7, LGALS3, HES6, ZMIZ1, AP1S1, SLC39A9, NEDD4, METTL5, AXIN1, WDR43, PFN2, WDR91, CASP10, USP44, MED4, TRPC4AP, RASSF2, RPS8, NGFR, WLS, TFE3, RSPO4, BMI1, CEP76, CCNL2, FOXF2, ATXN1, HGS, MYADM, FSCN1, DYRK1B, MOAP1, PCNT, PTPRM, UBE2N, CLU, TRIM6, VHL, ZC3H10, RPH3AL, CTTN, TRIM37, RAB31, CACNG7, ZNF326, SPRED2, EEF1D, ZMYM3, CAMK2N2, IL6R, LRP5, RALBP1, PSENEN, CXCL16, PLEKHG3, BFAR, PABIR1, GABARAPL1, FGF20, SEMA6B, EPB41L5, NKX2-5, NPHP3, HDAC9, RPS6KA4, PRKD2, HIPK1, RAPGEF2, CCM2, DAAM2, SESN2, PLEKHJ1, PDK3, ERCC1, EP300, CIC, PIBF1, APC2, ARHGEF7, SREBF1, HNRNPA1, NDUFA8, UTP11, RIOK1, SFRP5, PCBP2, MAPK1, ATG3, CDC42, DACT1, MRNIP, GOLGA2, PLXNA4, ACADS, SRFBP1, SEMA4F, TNFRSF1A, TBX20, MRPL40, APH1B, DCDC2, PORCN, OLFM1, GOLGA7, CRY2, NCKAP5, CACNG4, AUTS2, RAB38, NOX1, ZNF407, LIG3, PLCG2, TAF7, SEC63, ZMYM6, TRIM27, EVI5L, SASH1, CAPN5, NBN, PAFAH1B1, OPHN1, SKP2, TNKS2, MID2, TBX1, SRSF10, TUBB3, CHST1, RNF213, DHX15, FBXO9, PEX2, PRMT5, BCL9L, EXOSC8, PJA2, RAPGEF1, NDUFB1, HOXD3, RIOK2, CHN1, DAPK1, RPS6KA1, CDK6, CSNK1D, TGFB1, ZNF324, RASGEF1C, PLS3, ARHGEF2, SYNGAP1, BOK, VPS51, TNS2, TLE1, SCN5A, STX7, QSOX1, KIF18A, RECQL, TPPP, RAD50, POFUT2, KDM2B, DYNC1H1, BLOC1S3, PCID2, SHH, GALNT6, MDK, PACSIN1, FANCF, SYNPO, DPF1, TMEM165, NOS1AP, YWHAG, ARNT2, FUNDC1, SDHAF2, PHACTR1, SPIDR, AKT3, ANKS1B, CDH2, STX1B, HMCN1, KIF2A, TBC1D10A, NCOA2, GLI2, MORC3, PALM, NDUFA5, RECQL5, DPF2, MAGEC2, RELN, RNF111, FGF23, RHPN2, SYT3, UNC13B, FUZ, RPS18, BCAS3, SFRP1, PDZD11, MNX1, MED12, TCHP, LIG1, TBC1D25, ARFGEF1, VPS35, E2F1, SMPD4, APBB1, LIPG, PRMT6, SYDE1, PLK3, MLST8, OGFOD1, GOLGA8T, EID2, GPC3, PKP2, KIF13B, FXR2, APOE, NEMF, MAP6, LLGL1, COX5B, NPM1, INPP5K, DRG1, ANK1, HOXA5, DEPDC1B
